Paper: PMC13727637
Source: Rummagene, which extracts columns of genes from supplementary tables. Genes are given as human symbols even where the study used another organism, and not in the table's order.

Column: Table_1.xls-S4-Supplementary_Table_4_Significant_genes_with_dN_dS_were_screened_by_using_IQR_rule
Genes (446): SIGLEC6, TMEM160, COXFA4, SNX31, CTSV, PYHIN1, MAP3K7CL, AMBN, RIIAD1, EQTN, EDA2R, ETAA1, GIMAP7, MTIF2, RAD51AP2, MEPE, ZSCAN9, FCRL3, QRICH2, GDPD4, LMNTD1, PNLIPRP3, SLC9C1, UBE2T, SLC6A16, SLFN12, GLIPR1L1, GOLGA7, PODXL, MUC13, UQCC1, ZNF510, CLEC4A, FXYD5, IKBIP, TAS2R1, CD1E, PFDN1, PAAF1, LRRC53, COA1, C2orf80, SLX4IP, FAM47E, NAT2, CACUL1, PATE3, VMA21, CENPU, TSPAN8, SLC26A3, NOLC1, RTP3, GTSE1, KIAA2012, ALG8, DNAJC5G, MEAF6, NIF3L1, TTC31, TEX11, TLR4, CPVL, GIMAP2, ZNF474, ZMAT4, C9orf43, MS4A14, LRRC63, CCDC190, CABYR, RAD51B, MORN4, LIN28B, LRRC19, TMEM164, LYRM9, GLMN, CD55, CAMP, TCEANC2, KLRF1, NDUFS2, NDUFAF2, TYROBP, TMEM217, MRPL40, CCL22, CFAP126, TMEM176B, TEX29, TCN1, IFI44L, C8orf89, ADGRG4, C11orf24, ANAPC11, TAF1A, DERL1, EMB, GCA, DRC9, SP100, CCDC178, MS4A7, MIA3, C12orf60, IL19, MKRN3, REG4, SLAMF7, OR2D2, IL24, TP53I3, AUNIP, FAM217A, C21orf58, PLA2G4C, NDUFC2, TMEM140, OXA1L, GAPT, TRIM22, CD200R1L, CD3G, FXYD3, TP53TG5, ZNF487, FOXL2NB, CRP, USP26, GIMAP8, NLRP1, CACNG6, REDIC1, FAM220A, CIMIP2B, PTPN22, SMIM24, IL33, OCIAD2, BCL2L14, CEACAM6, CD244, ZNF75D, ZFP37, DHRS12, STARD6, WFDC10B, AKNAD1, AMELX, SPMIP2, TPD52, GZMA, SPAG5, CCL11, IZUMO2, RPGR, NRG4, CD300A, HJURP, CCDC191, FAM185A, MLKL, ARMCX4, CALCOCO2, WFDC13, RNASEL, SLC25A26, CARD6, WDR87, SIRPD, SPATA31G1, EIF2AK2, SMLR1, LRPPRC, SPATA31H1, PPP1R1C, NREP, CLCA1, MLN, CCDC175, RWDD3, IFTAP, CCL26, C2orf76, MAP3K19, RBPMS, TMEM70, FPR3, TMEM14B, TRIM5, MRPS6, ZNF619, PARP9, CGREF1, C3orf62, TGOLN2, SLC39A2, CD59, ACP3, COL23A1, ZNF674, SPA17, FETUB, MBNL2, ZC2HC1C, CASP10, TNFRSF10A, ANGPTL8, SNCA, C3AR1, TFAM, LYLDT1, NEIL3, AWAT2, N4BP2L2, RAET1E, WIPF1, GYPA, GPATCH4, WDR31, CDH26, TMEM213, LYRM4, RHOXF1, TAS2R39, GLIPR1L2, ITGB1BP2, FAM221B, ANG, ADAM20, UQCC2, FBXW12, LRRC51, RHNO1, PARP15, VCAM1, RTP4, ENAM, DEFB119, GNRH1, C1orf105, TIGIT, DGUOK, CD72, TREM1, SERHL2, BRME1, NXT2, PTCD3, FAM111A, XBP1, C6orf52, KLRG1, GKN1, CD3E, DYDC2, FAM162A, SIGLEC11, SPATA4, KLRB1, CEACAM8, C11orf52, CENPT, TTR, ARL9, HIGD1C, UQCRQ, SPEM1, CD226, TMEM161B, CENPC, NDUFB4, NABP1, CCDC51, CCDC107, NRG1, URM1, EFCAB13, SATL1, CD58, TMEM69, BAALC, CCNB3, TMEM138, CD200R1, CALCB, BTNL8, LRR1, TTC32, MCEMP1, TMEM45A, ADGRF1, CRISP1, SP140, MS4A4A, SYCP2L, AP4S1, NDUFA5, PATE4, COX7A2, PDHB, SLC9C2, SLAMF6, YIPF6, C6orf141, ALPK2, GHR, PDE6H, RD3L, DISC1, C3orf52, EMCN, COA4, CXCL16, RLIG1, JCHAIN, PAX6, PIERCE2, OR1K1, IFI44, FBXO36, ANKRD31, CD84, FASTKD2, MAVS, SNTN, SYNE4, FAAP20, TTC23L, C4orf51, ERICH6B, ISM2, RHCE, IL12RB2, TEX13D, IL18, BIN2, MTPAP, NUSAP1, LSMEM1, TMEM139, MTIF3, SLC35G1, SPX, DAP, ERP27, CD48, PROK2, TAF7L, APELA, AIM2, CASP5, SDR16C5, COX7B, LIPI, NUP62CL, SPATA3, LYSMD1, TYW5, SPATA12, APOL2, RHBDD1, PIGX, CD274, CARD8, FCGR2B, SP110, NOP16, PTMA, SPINK2, RHAG, FASTKD1, GIMAP4, HINT2, RBM43, LY6K, PM20D1, ADCY10, PECR, CCL1, HAVCR2, TFB2M, CMC1, CD34, THEM5, FAM9C, DTX3L, GFRAL, MRO, TRMT2B, CD46, IFNAR1, APOD, IFI16, ZFAND4, GZMB, SFXN4, MARCO, CMTM1, SLC22A14, MRPS23, RESP18, APOBEC3H, AKIP1, ZBP1, MGST1, APH1A, SELPLG, ADGRG7, KIAA1210, C6orf163, DNAAF1, TRPC5OS, CCL20, MRPS15, SLC35D4, SLIRP, TAC1, STYK1, SPCS1, CLNK, RASSF3, HHLA2, CENPO, IL13, FASTKD3, MRPS33, HSD17B6, CD164, RANBP3L, NEIL2, PIGA, MRPL52, DAZAP2, PTPRC, LRRC66, CENPQ, TREML2, DCDC2B, ZNF557, TMCO2, FCRL5, C12orf42, C20orf96

Column: Table_1.xls-S4-Unnamed_1
Genes (446): HAVCR2, SLAMF7, NABP1, MLN, FAM217A, ADGRG4, NUSAP1, PIERCE2, FAM47E, DNAAF1, LRRC66, GYPA, NEIL2, RTP4, TMEM160, NDUFC2, TEX11, CD164, DHRS12, LIPI, CRP, REG4, MRPS6, PIGX, AP4S1, C2orf76, RHAG, ZNF674, C12orf60, AKNAD1, EMB, KIAA1210, GCA, SMIM24, TTC32, CCL20, NOP16, CLCA1, C1orf105, NREP, C8orf89, RIIAD1, CALCB, PTMA, TEX13D, HINT2, QRICH2, MGST1, BTNL8, TRMT2B, CASP10, CACNG6, MLKL, ALG8, KIAA2012, MS4A14, SP100, NRG1, CD34, TP53TG5, CARD8, SFXN4, NAT2, KLRB1, GIMAP4, CPVL, SPINK2, TPD52, MRO, TREML2, TMEM217, PODXL, CCDC191, XBP1, TRIM5, TGOLN2, SERHL2, SIGLEC11, TYROBP, UQCC2, AUNIP, LRPPRC, TMEM213, CD274, FCRL3, SPCS1, TLR4, SIGLEC6, ZNF510, CFAP126, SPATA31H1, THEM5, PTPN22, CMTM1, DGUOK, C21orf58, CD46, MORN4, PDHB, SPAG5, TFB2M, TEX29, C20orf96, GKN1, OCIAD2, LY6K, HHLA2, ADGRF1, FETUB, LIN28B, CXCL16, CD48, SPATA3, LYSMD1, APELA, CENPO, GIMAP7, FAM220A, SLX4IP, NLRP1, EIF2AK2, FAM111A, CIMIP2B, AMBN, UBE2T, RD3L, ZMAT4, FOXL2NB, COL23A1, SPX, NRG4, CAMP, KLRF1, MRPS23, RTP3, NDUFS2, SLC22A14, CCDC51, MEAF6, MRPL40, RASSF3, PTCD3, WDR31, NOLC1, IL33, RBM43, C9orf43, CCDC190, ALPK2, PROK2, ACP3, TCN1, SNX31, ITGB1BP2, UQCC1, KLRG1, PARP9, DEFB119, APOBEC3H, GIMAP2, SLFN12, PM20D1, NXT2, ZC2HC1C, SYCP2L, GLIPR1L2, SPATA12, MRPS15, CD59, PTPRC, NUP62CL, PATE3, MCEMP1, NIF3L1, TMEM176B, GHR, COA4, ADCY10, SLC25A26, BAALC, CENPU, C2orf80, YIPF6, PARP15, PAX6, TFAM, PECR, FAM221B, CMC1, SELPLG, FBXO36, LYRM9, WDR87, ZFP37, TMEM70, WFDC13, PPP1R1C, TAS2R39, LRRC53, PAAF1, ERP27, GLIPR1L1, PYHIN1, IL24, RBPMS, AWAT2, DNAJC5G, LSMEM1, C3orf52, C3orf62, EMCN, WFDC10B, USP26, AIM2, OXA1L, OR1K1, SLC6A16, TP53I3, C6orf52, TYW5, SPATA4, IL19, CENPQ, TNFRSF10A, SATL1, CACUL1, GZMB, CCDC107, TRPC5OS, IFI16, TTC23L, BRME1, AKIP1, TAF1A, COA1, RHCE, TMEM14B, CASP5, SPMIP2, WIPF1, GOLGA7, PIGA, TMCO2, FAM9C, IFI44L, SNCA, IFI44, RLIG1, SIRPD, ZNF487, PLA2G4C, ZFAND4, CCNB3, HSD17B6, SP140, REDIC1, CD300A, CARD6, RWDD3, GTSE1, IZUMO2, DAZAP2, RAD51AP2, FCGR2B, MAVS, GLMN, HIGD1C, CCL22, SLC39A2, DISC1, FXYD5, COX7B, C4orf51, TSPAN8, COX7A2, LYLDT1, FAAP20, TMEM69, TMEM161B, CEACAM6, CD200R1, GIMAP8, GDPD4, FASTKD2, MS4A4A, MAP3K19, NDUFA5, RANBP3L, SDR16C5, AMELX, PNLIPRP3, FASTKD3, TMEM139, SLC9C2, RAD51B, C6orf141, RNASEL, MEPE, IKBIP, APH1A, JCHAIN, SLIRP, MKRN3, FAM162A, APOL2, GPATCH4, FXYD3, MAP3K7CL, SYNE4, CCL11, IL18, GAPT, DYDC2, MRPL52, CCDC178, TIGIT, ANGPTL8, N4BP2L2, OR2D2, IL12RB2, CD226, TAS2R1, CENPT, TMEM138, C11orf52, C6orf163, TMEM140, LRTOMT, BIN2, SPA17, CD3E, ANG, MIA3, TTC31, URM1, CCDC175, DERL1, STARD6, RHOXF1, TRIM22, IFNAR1, SP110, SLC9C1, CGREF1, MTPAP, BCL2L14, LYRM4, ANKRD31, CD84, ERICH6B, PFDN1, CD3G, SLC35D4, DCDC2B, CLEC4A, CEACAM8, EDA2R, ZNF75D, FBXW12, TCEANC2, ISM2, SLC35G1, CLNK, ETAA1, FPR3, RAET1E, RPGR, RHBDD1, C3AR1, CD200R1L, EFCAB13, HJURP, EQTN, CRISP1, DRC9, SPATA31G1, TMEM164, NEIL3, DAP, FAM185A, MTIF2, ADGRG7, CCL26, SLC26A3, IFTAP, CABYR, LRRC63, CD72, CD58, ZSCAN9, ARL9, MARCO, MUC13, CDH26, TAF7L, CENPC, ZNF619, VMA21, RHNO1, TMEM45A, C12orf42, CD244, TTR, MS4A7, GZMA, CCL1, TAC1, ENAM, ZNF474, LRRC19, NDUFB4, MRPS33, NDUFAF2, CD55, APOD, SPEM1, GNRH1, ZBP1, MTIF3, MBNL2, FCRL5, TREM1, IL13, LMNTD1, STYK1, RESP18, CD1E, DTX3L, LRR1, UQCRQ, SLAMF6, CTSV, ADAM20, CALCOCO2, COXFA4, ZNF557, ARMCX4, SMLR1, ANAPC11, SNTN, FASTKD1, PATE4, VCAM1, PDE6H, GFRAL, C11orf24

Column: Table_1.xls-S5-Supplementary_Table_5_Significant_genes_with_pN_pS_were_screened_by_using_IQR_rule
Genes (531): PROK1, ZNF577, PET100, ACBD4, CLDN19, TMEM126B, ANXA9, MRPL42, LRRC34, GJC3, PRUNE1, HMGN5, CDO1, IFT46, FAU, NTHL1, PPP1R1A, METAP1D, C1orf141, TRIM5, OSCP1, CYTIP, TMEM205, PROX2, ZNF655, KATNBL1, IL7, APOF, DNAJC5G, PIERCE2, MAGEF1, RGS18, TMEM186, PGBD4, OMD, STEAP2, PIRT, DDIT4L, CLHC1, REEP5, GTF3A, CREG2, BNIPL, RBM18, ERICH6, PPBP, XPA, ORC4, AP4S1, ZNF670, ZMYND10, GTPBP8, NIPSNAP3B, TMEM154, CNPY4, TRAPPC3L, FSCN3, RBM11, LIPI, UNC50, TSPAN12, GCSAML, LDLRAD1, HRCT1, ARL13A, NUP43, REDIC1, MRPL52, ZNF101, MPDU1, COA4, TNNI3K, NOP16, KCNJ13, AMMECR1, FAM229B, NNMT, FAM47E, RASSF3, HAUS4, TBC1D10C, TCEAL7, CCDC167, MTERF1, PGAP2, GPAT3, XAF1, SDR39U1, SDHAF2, ANKHD1-EIF4EBP3, DUSP18, KYAT1, TTC36, HEPACAM2, EDA2R, CIRSR, S100A13, TFPI2, AP5S1, PUS7L, HORMAD2, PRIM2, SIRPB2, POLG2, SPATA31F3, ENOSF1, THAP6, TRIM68, CCDC77, GMNN, MED27, ALKBH7, GNG7, ANKRD37, SMIM15, NKX6-2, CLSPN, NDUFB9, RASL10B, TXNL4B, TMEM160, PKD2L2, ERO1B, NOP2, ZC2HC1C, SUOX, TRDN, SKA2, RAD9B, CNOT8, MS4A7, CPLX4, TP53TG5, CCDC117, VOPP1, IL13RA2, GDPD4, SMIM19, ZBED2, NIT1, PSMA8, LRRIQ3, DCTPP1, RSPO1, R3HCC1L, GLA, ZSCAN26, TREM2, ERAL1, GREM2, PPP1R14C, TCP11L2, DPH6, OARD1, UTS2, CREB3L4, MTERF2, AGTRAP, EDN1, ZNF222, REM1, WFDC13, TAF1A, COX4I2, GPR160, PLP2, YBEY, UCN, CD58, UCP2, CDV3, SPACA3, FAM162A, GINS3, CHEK2, LRRC63, ZYG11A, ST6GALNAC3, ANKLE1, PMVK, PRTFDC1, AKIP1, RERGL, C6orf58, TMEM52B, MORN2, BTLA, CIMAP3, RPUSD3, TNFAIP6, HES2, MMP19, RTP4, APOC2, ZSCAN22, CROT, SFRP5, DHRS12, TIFAB, SDR42E1, IL18BP, CCNI, NDUFS5, NUPR2, PTRH1, LY86, RPL10, TNP2, RNF113A, TMEM167A, C4orf36, AGK, CCDC71, LYRM9, APOE, KLRF2, DPEP2, DKK2, RBP7, NMNAT1, TDRP, OAS1, BATF2, CEP15, TEFM, ARV1, ZPR1, GUF1, WDPCP, FNDC5, TEKT2, MRPL16, MAP1LC3B, OR51E1, C22orf23, AKAP7, ZAR1L, SRSF12, WDR49, TSNAXIP1, UQCRB, ZNF846, MFSD1, ZNF138, CARD6, IL24, CKAP2, CCDC43, POU2F3, TSHB, DNAAF11, CXCL8, CYSRT1, MFSD8, UTS2B, DTWD1, ANAPC11, RPL22L1, RAB37, HEBP2, STMN1, CLEC2D, SPESP1, NEURL3, PF4, GKN2, GPR101, ZNF501, HSD11B1L, RBMX2, SLA2, OR52A1, CCDC184, PRSS48, CA1, CMSS1, ZNF780B, NME6, ECHDC2, SLC35D4, PPIC, CRYAB, FAM221A, RRP15, ZNF214, CYBRD1, CXCL10, TMEM139, BEX3, C2CD4B, RARRES2, USPL1, RAB28, MTIF3, ZMAT1, HEMK2, GCAT, OR5H2, NSUN7, DPH2, MAGIX, DNAJC5B, SERF2, RPL21, CRYBA1, PRAF2, IRAK1BP1, EMC9, CCL28, TANGO2, FAM228A, CDCA3, PTTG1IP, GTSF1, CMC1, MED10, LSMEM1, GJB2, LCMT2, JSRP1, OR2AT4, F3, OR4D2, FAM180B, MRPL15, RNMT, TES, DEFB135, ZFP37, RBM41, CCDC60, MPLKIP, SKAP2, AAMDC, PRR11, FAM186B, SDR16C5, NMB, RPL23A, CD1D, AP1S3, LBX2, CCDC181, PIGX, ETFA, APOOL, HSD17B4, TSACC, HTR3B, TMEM126A, GYPA, IQCF6, SERGEF, COMMD8, FOXR1, PRDX1, CYS1, C16orf78, PLSCR5, EQTN, WAC, WFDC1, RAB13, LZIC, CFAP36, FAAP20, SCRN3, HADH, CEP57L1, NRG4, LALBA, LETM2, METTL21C, PGBDF, UBE2Q2, ATG12, TIPIN, PDCD1LG2, SACK1A, SUMF2, OR8D1, CALD1, CHCHD5, EXOSC9, MANEA, GPATCH11, COMMD9, SPAG5, NUDT8, ABHD1, UTP6, IYD, CD52, RASSF6, FRAT1, HOXB7, OCIAD1, NIF3L1, GLIPR1L2, CYP3A43, TVP23A, MPC1, SPA17, TMEM223, CCL13, KLK14, FAXDC2, CD36, C17orf75, SLC22A31, GBP3, TEX30, LCN2, TMEM117, FRA10AC1, NTS, DNAJC9, ZNF221, ZNF487, BCHE, SCEL, ANGPTL5, DUOXA1, PTPRZ1, TSLIG1, LRRIQ1, TRMT10B, COPB2, LRRCC1, PON1, ARTN, VCF2, THYN1, IGFL4, AGR3, SPIDR, IGFL1, CENPU, KDELR3, TRAT1, C20orf144, CEP55, CCNE2, SRR, UTP14C, MZT2B, TRMT11, SLC35A1, XRCC4, NME5, RRAD, TTC16, VAMP4, NOPCHAP1, WFDC10B, DDIAS, BCAT2, NIP7, SMUG1, MYCT1, METTL15, NR0B2, TIMMDC1, NOL3, HTR2C, APOL2, FGF5, RPE, WAS, MARVELD3, PACRGL, ZFP42, CENPW, REEP4, SGO2, COA7, B3GNT5, STOML3, FAM162B, ZNF502, VPS37C, PHYHD1, IL23A, NUDT13, LACTB2, SNAPC5, SLC38A2, IFI44L, PIH1D2, MRRF, CLEC19A, VTN, CCL19, ANKRD22, ARL13B, SPINK8, UBXN2A, TMEM106A, THAP2, OSTN, KNCN, BMAL2, TMEM44, RNLS, FBXO47, IFTAP, CAV2, PLEKHJ1, FUNDC1, PREPL, RTBDN, ELAC1, ZFAND4, DTD2, MUC15, SH2D6, CEP126, GALNTL5, ZSCAN21, LZTFL1, ZBED3, BMP4, PSMD9, DCUN1D5, GNG11, ZNF681, RWDD2A, GFM2, HEBP1, CD3D, GAL3ST4

Column: Table_1.xls-S5-Unnamed_1
Genes (532): THYN1, GLA, ERICH6, TMEM117, DTWD1, SRR, GTF3A, ZNF846, LCN2, TMEM126A, PF4, SIRPB2, OCIAD1, ZPR1, RBM41, KLK14, COX4I2, HTR2C, SERF2, PPIC, PSMD9, SERGEF, CD1D, TRDN, CCL19, PREPL, ANKHD1-EIF4EBP3, FAM221A, TRAT1, ZBED2, SDR42E1, WDPCP, PRTFDC1, IL18BP, RPL23A, PGBDF, CEP15, IGFL1, BCAT2, CYBRD1, VAMP4, NME5, GJB2, PTPRZ1, WAS, TEFM, HES2, ARV1, MAGIX, RBM18, ZMAT1, PLEKHJ1, ZFP37, IRAK1BP1, TRMT10B, TVP23A, IFTAP, ZSCAN26, ZMYND10, CFAP36, FUNDC1, ERAL1, TP53TG5, B3GNT5, PRDX1, LCMT2, LBX2, CLHC1, DPEP2, HEMK2, MFSD1, NOL3, RASSF6, VCF2, DNAJC9, FSCN3, ZNF780B, MPC1, CCDC43, SLC38A2, AP1S3, PTTG1IP, MFSD8, CLSPN, ORC4, NTHL1, ERO1B, C16orf78, FAXDC2, TMEM154, MARVELD3, CYS1, GPATCH11, RAD9B, ANGPTL5, MMP19, CYTIP, TMEM186, ABHD1, RAB13, APOE, IL7, DNAJC5B, HSD11B1L, XRCC4, DNAAF11, BMP4, GREM2, UCN, RAB28, TMEM139, USPL1, GCSAML, PROX2, GYPA, ZNF670, AMMECR1, TNP2, HORMAD2, OR4D2, ARL13A, ZBED3, C17orf75, GBP3, KYAT1, CCL28, CCDC184, ST6GALNAC3, TEKT2, SPACA3, OSTN, COMMD8, OSCP1, MRPL42, SDR39U1, SMIM19, MPLKIP, IL23A, RNLS, CHCHD5, FAM162A, CDV3, CCL13, ZFP42, PPP1R1A, PRR11, COMMD9, ZSCAN21, TMEM205, GINS3, STOML3, SRSF12, PON1, NIP7, EDA2R, CLDN19, TSNAXIP1, COA4, PIGX, PLP2, SNAPC5, LZIC, ANKRD37, RERGL, CHEK2, PSMA8, SPESP1, IL24, RBP7, HTR3B, TMEM167A, NSUN7, GLIPR1L2, GTPBP8, PRUNE1, TEX30, CEP126, SUMF2, FBXO47, MTIF3, LRRC63, IFI44L, TXNL4B, AAMDC, NMNAT1, CEP57L1, DCUN1D5, XAF1, DUSP18, CALD1, FRAT1, NIPSNAP3B, CD52, ATG12, SPINK8, CENPU, TTC16, NOPCHAP1, SACK1A, PIH1D2, ZNF655, FAM228A, LALBA, PRSS48, CCDC117, ANKRD22, MEF2B, SLC22A31, NOP16, ENOSF1, NRG4, FAM186B, EDN1, NUDT13, LZTFL1, AGK, PRAF2, CDO1, ACBD4, LRRCC1, CD36, TES, ZNF501, UTP14C, SLC35A1, CPLX4, RTBDN, MYCT1, MANEA, C20orf144, PROK1, APOF, LETM2, METTL15, SDHAF2, MRPL15, UQCRB, STEAP2, CLEC2D, WFDC10B, SPAG5, CMC1, NR0B2, UTS2, SFRP5, NEURL3, MPDU1, FAM47E, NUPR2, MED10, REDIC1, JSRP1, TCP11L2, RTP4, BTLA, TSACC, ZNF577, DKK2, ZYG11A, LDLRAD1, HAUS4, CAV2, LRRIQ3, FAU, EXOSC9, NUDT8, CXCL8, RBMX2, COPB2, HMGN5, APOC2, MZT2B, RPL22L1, APOOL, TDRP, FGF5, RNF113A, CREB3L4, PPP1R14C, NDUFS5, VTN, ELAC1, SMIM15, CCDC77, PIERCE2, IQCF6, S100A13, TRIM5, GALNTL5, TCEAL7, TIMMDC1, RWDD2A, IYD, MS4A7, AP4S1, CCDC71, DDIAS, ZAR1L, TIFAB, KDELR3, BCHE, LY86, BATF2, STMN1, ETFA, CLEC19A, TRMT11, ANXA9, PGAP2, CCNE2, GUF1, EQTN, AKAP7, OMD, SGO2, CD58, BMAL2, F3, TSHB, GMNN, ZNF221, NNMT, VOPP1, DEFB135, SDR16C5, HEBP2, PET100, MRRF, BEX3, CENPW, ZSCAN22, NTS, RPUSD3, TIPIN, CARD6, TBC1D10C, BNIPL, TMEM126B, CMSS1, ZC2HC1C, IFT46, TMEM106A, GDPD4, C22orf23, AGTRAP, NMB, ANKLE1, SH2D6, GNG11, TRAPPC3L, RPL10, CA1, KLRF2, GKN2, PDCD1LG2, TNNI3K, ZNF681, GPR101, DUOXA1, CKAP2, TNFAIP6, TMEM160, ZNF502, PTRH1, KATNBL1, KCNJ13, RPL21, TANGO2, DPH6, TMEM223, NOP2, OR52A1, NIF3L1, SCRN3, DNAJC5G, WAC, CNOT8, DHRS12, C2CD4B, AKIP1, ZNF101, TSLIG1, MAGEF1, ZNF487, MRPL16, AP5S1, C4orf36, REEP5, WFDC13, LYRM9, PIRT, NIT1, AGR3, SPIDR, MED27, TMEM44, HSD17B4, CNPY4, THAP6, PRIM2, ARL13B, RPE, RRAD, UBE2Q2, REEP4, GCAT, ZNF138, SPATA31F3, SUOX, CROT, PMVK, POLG2, XPA, TMEM52B, CXCL10, UCP2, TAF1A, CCNI, TSPAN12, REM1, GPAT3, METAP1D, R3HCC1L, COA7, UTP6, C6orf58, OR5H2, SLC35D4, MTERF2, CEP55, HRCT1, OR2AT4, SKA2, SCEL, RASL10B, THAP2, LIPI, WFDC1, CDCA3, FRA10AC1, ARTN, CYP3A43, EMC9, PGBD4, GPR160, RRP15, GJC3, OR51E1, HEBP1, MTERF1, SLA2, METTL21C, PACRGL, RSPO1, SMUG1, FOXR1, HEPACAM2, TRIM68, PHYHD1, NUP43, MUC15, MAP1LC3B, OAS1, RARRES2, UNC50, CRYBA1, LRRC34, GAL3ST4, PKD2L2, DCTPP1, TTC36, DPH2, MORN2, HOXB7, YBEY, UTS2B, ALKBH7, C1orf141, CREG2, FAAP20, SCNM1, LACTB2, ZFAND4, TFPI2, WDR49, RGS18, DTD2, FAM162B, CCDC60, TREM2, MRPL52, OARD1, GNG7, DDIT4L, PLSCR5, IL13RA2, RASSF3, SPA17, PPBP, ANAPC11, HADH, RBM11, NME6, CIMAP3, CD3D, APOL2, ECHDC2, FNDC5, NDUFB9, CRYAB, FAM229B, FAM180B, UBXN2A, GFM2, OR8D1, RAB37, VPS37C, GTSF1, LSMEM1, RNMT, ZNF222, POU2F3, PUS7L, ZNF214, KNCN, NKX6-2, SKAP2, CCDC181, LRRIQ1, CCDC167, CYSRT1, IGFL4

Column: Table_2.xls-TableS10-Unnamed_1; Table_2.xls-TableS10-Unnamed_3
Genes (395): CENPC, MYL6B, EDA2R, SLC39A2, CD55, TP53I3, EIF2AK2, H3-3A, SIGLEC11, KRTAP10-3, NLRP1, TMEM139, NXT2, RBPMS, ACOT13, SYNE4, COPS5, ZNF510, NDUFAF2, SUV39H1, CMC1, RD3L, PFDN1, XBP1, MGST1, DERL1, GLMN, KBTBD7, TRMT2B, LIN28B, CCL20, C11orf52, CANX, CENPT, MUC13, VMA21, GLIPR1L2, NRF1, QRICH2, CCR5, CD46, YIPF6, FAM9B, DYDC2, UQCC1, TIGIT, CARD8, BRME1, LRPPRC, RHNO1, TCEANC2, CLCA1, PRPF4, CD48, TFF1, MAGEA11, ZFP37, MORN4, CCNB3, XPO1, NOLC1, C1orf105, WIPF1, TNFRSF10A, HSP90AB1, CD244, EEF1D, LYPLA1, NDUFC2, RAD51, CREB3, REG4, CD226, DTX3L, ATXN1, UQCC2, CLNK, BBC3, MBNL2, IFNAR1, ELAVL1, SLC35D4, IL19, CD1E, BIN2, DHRS12, GNRH1, GYPA, LSM8, COX7B, HSPA4, SUMO2, ISL1, SIAH1, CLEC4A, NEIL2, BSCL2, ITGB1BP2, DGUOK, CD72, KLRK1, LATS2, LYRM4, IL20RA, COA1, ZFAND4, WRAP73, IKBIP, CABYR, ADCY10, TLR4, TAB3, PRKACA, FAM9C, GPRASP1, CAMP, SLX4IP, ZMYND10, NRG1, RHAG, NABP1, TMEM140, LZTS2, SNCA, CARD6, CPVL, TRIM5, APH1A, CCL11, CDC27, DAP, TAF7L, DAZAP2, SDR16C5, ASH2L, GHR, TFB2M, PPP1CC, PDHB, CCDC107, C2orf76, DISC1, OSGEP, MIA3, SLAMF6, MRPL52, SPAG5, VAPA, EMB, ANAPC11, CCDC51, TULP3, CCL22, CD3E, FAM47E, AR, MRPL40, CFTR, IFTAP, PDE6H, URM1, IL33, B2M, SYK, MTIF3, SLC35F6, SPX, JCHAIN, HINT2, ALG8, PARP9, MLKL, LRR1, CALCOCO2, UQCRQ, MTUS2, ELANE, GCA, GRB2, NREP, NRG4, APOD, PAX6, CD84, SPA17, EMCN, APP, KLRB1, GTSE1, DCDC2B, SPINK2, BAG6, RWDD3, UBE2T, C3orf52, WFDC10B, MKRN3, ERP27, AKNAD1, NDUFB4, BAG3, ITGA2, SP100, DRC9, NUP98, HJURP, PTPN22, LSMEM1, RHOXF1, C21orf58, RHBDD1, KCNAB1, GZMB, SELPLG, TRIM22, TYROBP, TTR, RDH10, GIMAP4, PARP15, SYCP2L, SLC26A3, TRAF6, PTPN6, MAVS, COPS6, RASSF3, MRPS33, ZNF674, TPD52, ACP3, CXCL16, SP1, VTN, CEACAM8, VCAM1, FBXO25, PECR, MS4A7, RAD51AP2, SLAMF7, PIN1, TP53TG5, IFI16, TAF1A, FCGR2B, TAC1, CUL3, SMLR1, PTPRC, RPGR, APOL2, LY6K, COL23A1, GOLGA7, ZBP1, ANKRD31, TERF1, C3orf62, TTC23L, CBL, NEIL3, CD274, NAT2, MEAF6, THEM5, CENPU, PAXIP1, MDM2, GZMA, RAD51B, TGOLN2, FCRL3, SP110, FXYD3, ZSCAN9, ERBB2, AP4S1, LYSMD1, TMEM70, TMEM217, PYHIN1, ANG, ZNF619, CCL1, C3, TP53, RAET1E, HUWE1, CMTM1, N4BP2L2, BABAM1, TCF4, TMEM161B, BTNL8, AKIP1, KLRG1, MRPS23, CASP10, CRP, GKN1, CEACAM6, REDIC1, MRPS6, DYNLL2, MLN, SIGLEC6, IL18, MEPE, CCL26, LMNTD1, TTC32, TFAM, AP1AR, TEX11, SUMO1, APPBP2, PIGX, NUSAP1, NUP62CL, MRPS15, PTCD3, CD3G, SNX31, FASTKD3, FASTKD2, SP140, SFXN4, PPP1R1C, AIM2, CD164, EWSR1, SPATA4, TMEM14B, FYN, ADGRG7, IL13, PLA2G4C, PAAF1, MTPAP, BCL2L14, CASP1, IL24, OXA1L, TREM1, TMEM160, C3AR1, BAALC, CENPQ, SRC, EP300, NHERF2, CD34, SPATA3, ZMAT4, SLIRP, RNF10, NDUFS2, MLNR, OCIAD2, MAP3K7CL, PATE3, SLFN12, PIGA, FAM220A, COXFA4, CACUL1, TCN1, SIRPD, COX7A2, NECTIN2, LIN37, CD47, CASP5, ZNF557, C9orf43, PTMA, SMAD1, USP26, CD59, ATF5, H4C1, ZC2HC1C, NDUFA5, PSMD14, CD58, TPM3, RNASEL, TFAP2C, PODXL, NOP16, CD300A, FAM162A, CENPO, HAVCR2

Column: Table_2.xls-TableS12-Unnamed_1; Table_2.xls-TableS12-Unnamed_3
Genes (532): MEF2B, VPS37C, CACNA1A, KDM1A, F3, TIFA, NIPSNAP3B, DPP8, PPBP, DNAJA1, HTR2C, SKAP2, CD36, GYPA, LALBA, PREPL, TMEM186, BTLA, APOL2, TP53TG5, RPE, TIMMDC1, CMC1, LACTB2, ZNF101, LRP6, DPH6, RBM18, RAD9A, TBC1D10C, LCN2, CEP55, SCRN3, TFPI2, XRCC4, CRHR2, CCDC43, CCNI, ZMYND10, NIP7, SDHAF2, IYD, CSNK2B, PIH1D2, ZMAT1, MMP19, GSK3B, IL13RA2, CNPY4, REEP4, MRPL15, THAP2, GEM, RAB13, TP53BP1, CRYAB, HAUS4, RWDD2A, EDA2R, MANEA, CREB3L4, IKBKG, PSMA8, NTHL1, OARD1, ZNF655, SUMO1, TCEAL7, TSNAXIP1, RPL21, ADAMTSL4, MFSD8, UCP2, PACRGL, HSD11B1L, CCDC184, SNAPC5, SDR42E1, DCTPP1, MAP1LC3B, GAPDH, CXCL8, MORN2, EMC9, TSACC, AP1S3, CYSRT1, SS18L1, NUP43, SDR39U1, TDRP, EXOSC9, CARD6, GBP3, ZNF846, SRSF12, CENPU, APOE, RRP15, MPLKIP, REEP5, AP1M2, VOPP1, RPL22L1, LY86, UBE2U, SET, DUOXA1, GNG7, AKAP7, MAPK6, CCDC71, REM1, CKAP2, TFAP2C, AMMECR1, ACTC1, PTPRZ1, NIT1, FOXR1, MPDU1, HES4, GKN2, RNF113A, YBEY, CMSS1, MAGIX, PIGX, PACSIN1, PPP1R14C, EMC2, TRMT10B, TCEA1, PRDX1, SCEL, APOC2, OAS1, GCAT, CREB3, CFAP36, FAM3A, GJB2, PAICS, ZP3, NLK, TRMT11, THRA, IL23A, PTPN12, ZFAND4, PHYHD1, AKIP1, CCDC117, TRIM69, HMGN5, GLA, CD58, TEFM, DNAJC9, METTL21C, PLEKHJ1, AGK, SKIL, ZAP70, NUDT13, COA7, PRTFDC1, ZC2HC1C, DDIAS, TRAPPC3L, RAB28, SDCBP2, XRCC6, TNNI3K, SUMO2, DKK2, CALD1, NOP2, TLX2, RASL10B, CYBRD1, PPP2R2B, RELB, EPS8, TRIM27, TMEM126B, AP4S1, SDR16C5, NUP62, MS4A7, HEMK2, TMEM139, SLC38A2, KCNJ13, UBXN2A, FRAT1, SACK1A, LETM2, TES, CUL5, RNMT, LRRCC1, NIF3L1, ELOA, THYN1, TIFAB, WFDC10B, SERF2, ZNF138, SLC35D4, MAGEF1, ZNF502, MED27, GMNN, ZNF577, MRRF, GREM2, HAUS6, IL4, DHX36, CENPW, PGD, NME6, USPL1, TERF1, RPUSD3, SERGEF, BIRC2, UTS2, NRF1, STK3, PDCD1, RGS18, ARL13B, PDCD6, ATG12, CEP57L1, C22orf23, CALM1, H3-3A, R3HCC1L, RBMX2, CDCA3, PTPN11, MAST1, PMVK, APP, WFDC1, CROT, MED10, RAB10, ERAL1, CDO1, REDIC1, PF4, CCL13, JSRP1, DUSP18, NRG4, MEOX2, GNG11, CCDC60, STOML3, GFAP, ZFP37, TRIM5, ALB, NMNAT1, GUF1, DCD, PSMA3, KRTAP10-3, MMP9, CBX7, IL18BP, RNLS, UBE2Q2, APOOL, ABHD1, UTS2R, BMP4, COX4I2, CDV3, SCNM1, NLN, CCDC181, GAL3ST4, ARV1, XPA, PTRH1, CXCL10, MFSD1, ZNF670, BNIPL, HSP90AB1, B3GNT5, CLHC1, VAMP4, CANX, LZTFL1, ZNF221, TRIM68, MPP3, VCP, GOLGA2, ZFP42, TFF1, COPB2, IL2RG, TSHB, EDN1, CACNB1, NR0B2, HMGCL, COMMD8, RAB40B, TREM2, PRKAB2, TRIP13, TRAPPC9, CCNDBP1, TNP2, RASSF3, FAM47E, CCL19, IRAK1BP1, IFTAP, CCL28, ORC4, CCDC167, ARF1, BATF2, CEBPB, GFM2, SKA2, PRIM2, HOXB7, GRB2, COPS5, TMEM106A, PPIC, ZSCAN21, THAP6, RELA, BMAL2, FADD, PPP1CC, TSPAN12, FUNDC1, FGFR3, FRA10AC1, CLEC2D, APOF, NDUFS5, RBM41, KASH5, UNC50, RBM11, UCN, NDUFB9, TMEM126A, CYTH1, CCDC77, CD3D, PSMD9, MZT2B, DDIT4L, ZSCAN22, SPA17, AGTRAP, CNOT8, LATS2, RASSF6, CREBBP, MPC1, RAB37, SPACA3, ZSCAN26, TRDN, TXNL4B, TIPIN, ANAPC11, HSD17B4, FNDC5, TMEM160, ZBED2, NOP16, YWHAG, SMUG1, RRAD, TYROBP, ECHDC2, NNMT, CPLX4, HEBP1, SNAPIN, METTL15, POT1, CCR10, PRAF2, NMB, TRIM21, WAC, ARL13A, FAU, LMO2, POU2F3, CPLX1, FAM162A, PPP1R1A, NOL3, AGR3, PDCD1LG2, TSLIG1, NEURL3, S100A13, HADH, KATNBL1, DCUN1D5, GTPBP8, GLIPR1L2, AP5S1, NOPCHAP1, CYTIP, RSPO1, VTN, SIAH1, COPS6, BCAT2, GANAB, TAF1A, NTS, SUOX, SLA2, TMEM44, CD52, LRRIQ1, OCIAD1, AAMDC, CAV2, MEIS1, FGF5, CCNE2, MTIF3, ETFA, CSAD, LSMEM1, PGAP2, MTERF1, IL7, PLP2, ACAN, CLOCK, CRYBA1, DNAJC5B, ANKRD22, DNAAF19, CARD8, PON1, PRKACA, RNF2, CLSPN, ZNRF3, BAG3, POLG2, TRAT1, MRPL52, LZIC, XAF1, RPA1, NME5, DTWD1, SPAG5, TNFAIP6, MAP4K4, TCP11L2, C16orf78, TAP2, EWSR1, UTS2B, LYN, PTS, TEX30, MRPL42, STMN1, CHEK2, GALNTL5, IL24, RAD9B, CEP126, ZSCAN32, PKD2L2, RPL23A, COMMD9, MRPL16, GINS3, CLDN19, GPR101, SPESP1, PUS7L, BBC3, ANXA9, ELAVL1, ANKHD1-EIF4EBP3, UTP6, DHRS12, GPATCH11, ANKRD37, LRRIQ3, PTTG1IP, CA1, ZPR1, APOA1, ACBD4, C17orf75, LDLRAD1, WAS, UQCRB, GTF3A, RPL10, PEX19, PRNP, DPH2, DYNLL2, CEP44, ZDHHC17, HEBP2, SRPK2, UTP14C, UBD, CD1D, SRR

Column: Table_2.xls-TableS14-Unnamed_4; Table_2.xls-TableS14-Unnamed_6
Genes (37): UQCRQ, NDUFS2, CENPC, ELAVL1, NDUFA5, CENPT, NDUFB4, GHR, CENPU, XPO1, ERBB2, FYN, EWSR1, PTPN6, MRPL52, CANX, MRPS23, CENPO, PTPN22, TFAM, SYK, SRC, MEPE, MRPS33, PTCD3, COXFA4, CBL, MRPS6, CD72, NDUFC2, CUL3, CENPQ, MRPL40, TLR4, MRPS15, SNCA, TPM3

Column: Table_2.xls-TableS16-Unnamed_4; Table_2.xls-TableS16-Unnamed_6
Genes (62): PACSIN1, SUMO1, NRF1, CANX, ZAP70, LYN, FGFR3, TFAP2C, TIPIN, RNMT, TRAT1, TP53BP1, CUL5, SUMO2, RPL21, MRPL52, COPS5, POT1, RPA1, UBD, RRP15, GFAP, COPS6, TMEM126A, RAB10, ZC2HC1C, XPA, CD3D, CRYAB, CMSS1, EWSR1, TERF1, RPL23A, ORC4, ELAVL1, HES4, VCP, PRIM2, HSP90AB1, ARL13A, KDM1A, MRPL16, PRKACA, FAU, MRPL42, PSMA3, GAPDH, RPL10, CNOT8, FRAT1, ALB, ARF1, MPP3, CYTH1, VTN, VPS37C, GRB2, APP, DHX36, AP4S1, MRPL15, PPP1CC
